Paper: PMC9745835
Source: Rummagene, which extracts columns of genes from supplementary tables. Genes are given as human symbols even where the study used another organism, and not in the table's order.

Column: supp_079195.122_Supplemental_Table_2.xlsx-circRAB3IP-Gene_names
Caption: Supplemental Material
Genes (941): STRAP DLD HSD17B11 SCAMP4 KRT18 SNRPD1 RPL23 EIF4H AKR1B1 EIF3B MCM2 RBBP6 GPATCH8 RTL5 ACAA2 CEP112 ATP5PD TFRC SHMT2 H1-0 SLC27A2 SDF4 WDR46 COPA INCENP G3BP2 SMNDC1 CAPZA1 PRDX5 MBOAT7 ARCN1 SSB PIGT TMPO LMNB2 RPA1 WDR1 RAD21 CLPTM1 RANBP1 EIF3L HMGA1 RSRC1 BUB3 GALNT1 CALR DNMT1 RCC1 TMX2 MRPS18B IGF2R ACADVL PSIP1 SF3B2 TMEM205 HNRNPAB PLS3 EPPK1 HP1BP3 GTPBP4 RAB2A CACTIN AUP1 CSTF3 SNRPC CPSF1 SCAMP1 YBX1 DHX9 ILF2 PGAM5 NDUFV2 BCLAF1 GANAB ALG8 HYOU1 FSCN1 HSPE1 SIN3A EFTUD2 SPCS2 NUP93 UBA1 BCAP31 NUP88 ACADSB LMNB1 OSBP CNP HSP90B1 CASP14 GRSF1 PWP2 IMMT SF3A2 ACAT1 CDSN PTMS ZFR ERH ATL3 ACBD3 PPIG EWSR1 H3-7 PLRG1 SCD CLPTM1L SCARB2 DDB1 TOP3B GOLGB1 MGST2 YWHAQ ILF3 MCCC2 NKRF TMEM106B RPL21 FLOT1 DDX41 SRSF5 SERPINH1 YTHDC1 CBX1 TGM1 UBTF TCP1 HK1 YWHAB BSG BRD1 USP39 RACK1 S100A7 FHL1 NUMA1 LAMP1 CD63 FASN ESYT2 ATP6V1B2 RP9 RPL27 HNRNPK CLTC SF3B4 ERP44 CFAP20 RPL32 EMD S100A9 ACAD9 SMARCB1 ABHD10 GPATCH4 IGF2BP1 LAMTOR1 CPNE3 GCLM PNN LAMP2 SRRT PLEC HEATR1 TOMM40 HACL2 XRCC5 LYAR CS DKC1 NDC1 PKM CPT1A SMU1 SRRM2 DDB2 COX5B SNW1 SLC25A22 SNRPF DBN1 H1-2 GNL3 MARCKS U2AF2 CCT8 XRCC6 PPIB SF3B1 SNU13 TSFM TOPORS NAT10 MAPRE1 NUDT21 CBX3 NUP155 HSPB1 ARPC1B TAOK3 TRA2A PHB2 ATP1A1 TAP1 SLC3A2 TM9SF2 MRPL4 YWHAE RALA PDIA3 VCP S100A10 RPS3 POLDIP2 FKBP8 POGZ ABCD3 MACROH2A1 TGM3 PRPF38B RPL18 SEC11A FRG1 RPS15A SART1 DOCK9 SLC25A11 SND1 ATP5F1A TPR MLEC ECH1 SSR1 SFPQ TRIM28 TTF1 ADAR AIFM1 HACL1 CRNKL1 SNRNP200 RPL12 ADD3 FUBP3 IDH3B CKB SERPINB8 LAIR1 NACA ARG1 RPS6 TUBAL3 APMAP ATAD1 ACO2 CORO1B BLMH RPS28 TRAP1 CALML5 POLR1B SCAMP3 SUB1 DCAF13 SLC25A13 MXRA7 TBL3 KTN1 SRSF1 HNRNPU NOP2 SLC25A5 RABAC1 U2AF1 PDIA6 SEC13 FITM2 KRR1 RBM8A NIPSNAP3A HNRNPDL HAL DEK PRPF8 MT-CO2 TMEM165 SPTLC1 USP7 SCP2 SRP9 FILIP1 HNRNPH3 SELENOI HNRNPR ANXA5 PDIA4 SSR4 IBA57 IVL MOGS YWHAZ NUP210 ELAVL1 GPD2 ZNF326 UGGT1 PTRH2 LRPPRC MCM5 TXN C1orf35 PA2G4 CYB5B H1-4 PRAF2 TPT1 ARL8B SAFB2 COX7A2 SRSF11 POLDIP3 CDS2 RAN PHRF1 PSMD3 COPB2 TOP2A RPS8 BASP1 CACNG6 H1-10 PRDX6 VDAC1 TIMM22 BANF1 SCAF1 ADRM1 H1-5 SLC7A5 RPL27A HNRNPC SF3B6 SENP3 CTTN PPP1R15A OSTC MCCC1 DNM2 SEC63 TOP1 HSPA5 DDX17 TPI1 CNTRL PRPF6 RPS2 RPS3A RBM10 RAB1B RAB10 NXF1 MATR3 ENO3 RPL7A GLS SNRPB2 LMNA COPS3 FIP1L1 EMG1 SLIRP PSMC2 CPA1 AGPS PSPC1 COX5A RAP1B SPTBN1 SNTG1 DDRGK1 UPF1 SNRNP70 FKBP2 PDCD11 PRKCSH VDAC3 PARP1 RBM17 PTMA HSD17B12 VPS29 NONO AHNAK SSBP1 EBNA1BP2 RPL35A GNAI3 HSPA9 AQR LUC7L2 ACTB CYP51A1 SFSWAP EIF4A3 TM9SF4 PRKDC ELP1 CSE1L EEF2 PREPL NDUFA8 S100A14 RPL5 NOL9 HNRNPD SMCHD1 WDR3 COX4I1 HMOX2 KNOP1 U2SURP RAB18 SACM1L SLC25A4 TKT MTCH2 HCFC1 HMGB3 PABPC1 ANXA6 SPCS1 POLR2H SUPT16H LUC7L3 SNRPD2 RCN2 RPL10A LCN1 TNPO1 RPL4 EXOSC10 PARK7 RPS7 EIF3I ALCAM RALY PGD LLPH NPM1 EIF2S1 CCT6A MRPS15 POLR2B CDC37 PRDX4 BRD2 PC MCM3 SEPTIN11 VIM PAICS CAPZB DNTTIP2 RAB32 TXNDC5 ARHGDIA RPS14 REXO4 SSRP1 PDHA1 SLC27A4 SYNCRIP CYB5R3 PIP WDR43 ALDH5A1 ZC3H11A CPSF7 ENO1 NDUFV1 HSDL2 CAPRIN1 LONP1 TMEM109 ATP6V1H RAB7A KPRP RPL22 NUCLEOLIN RUVBL1 AFG3L2 CAD UQCRC2 YWHAG LYZ DCD SRSF9 MAP4K3 EMC1 ACTN4 ERLIN2 TIMM44 CCT7 RRP1B GALNT7 TOMM22 NNT MDH2 RPS25 HNRNPL DSC1 COLGALT1 TFAM RPL11 ETFB DDOST SNRPA1 LMAN1 YBX3 RPL3 SRSF6 IDH3A FUS ECM1 SON MCM6 USP42 RAD50 RPS6KA2 ACSL3 TMEM43 RPS11 TMCO1 SFXN1 EPB41L2 ARL6IP4 RPL23A ALDOC RTN4 CCT3 UTP15 TMEM97 RPS9 SRSF2 COXFA4 SLC12A2 RNH1 NADK2 ATP1B1 MYH10 SNRPD3 AK2 HSD17B4 AKAP12 PCNA SEC24C RP2 ALDH18A1 ARL8A MTA2 AP3D1 H1-3 RPSA PDE12 GOT2 NUP98 PTPN1 PCCB ANXA4 SFXN3 PRDX3 SMC3 SLC1A5 JUP RBM34 ATP5PB RAB13 PARN SLC35B2 SUCLG1 S100A8 PDLIM1 FABP5 RPL13 CSTA EXOSC7 RASGRF2 NOL11 RAB14 RECQL DLAT TIMMDC1 SUPT5H ARGLU1 HSPA2 STIP1 COIL SLC25A3 CPSF2 NUDT19 GNB2 SLC25A6 DDX1 BMS1 LRRC59 SERPINB12 AZGP1 RANBP2 RSL1D1 SARNP RPL9 SF3A1 EMC3 RPS20 RRP12 ATP5PO FBL HNRNPUL1 MRPS30 ETFA ANXA3 SLC4A1AP SEC22B SF1 GNAS LETM1 IL12RB2 CANX ATP6V0A1 API5 STX7 HSP90AA1 CCT5 DSP CHERP APRT RBM14 PRPF40A SEPTIN7 DDX42 RPN2 CYB5A FLNA RAB21 MAGT1 OAT GPATCH1 DDX27 CTSD TMED10 NKTR RPL29 NCBP1 PHB1 SRSF4 RPS19 RPL7 EEF1D ZDBF2 LBR CTNND1 TAF3 ALOX12B ZCCHC17 KHSRP PRPF38A GGH HNRNPA2B1 GNG12 SRPRB POF1B PHGDH DHX8 ATP13A1 FBLL1 NOP58 DLST SF3B3 HSPD1 XPO1 SRSF3 TRA2B RHOT2 MTREX CHD4 OPA1 RPL31 PGK1 S100A6 ACIN1 RBM22 NRDE2 TCOF1 THRAP3 HNRNPM ALG5 CALU RPL6 ALDH1B1 ATP1B3 FAR1 DDX5 LDHB DDX21 PNPT1 GGCT ACTR2 PPP2R1A COPG1 ACTN1 XPNPEP3 HACD3 RPN1 TOP2B DDX23 BAZ1B LDHA MRPL16 MOV10 SMC1A SREK1IP1 NUP62 GNB1 PPIF BCO1 HIGD1A MRPS5 SMC4 TBL2 ME2 LIG3 ERP29 MAOA PPIL4 NOL6 LAMTOR3 GFM1 ZMPSTE24 VDAC2 AGTRAP FADS1 HSP90AB1 ZC3H4 NUP214 TMED9 PRPF19 TARDBP RCC2 DHX15 FUBP1 TMED2 NDUFS3 HADHB CNBP LGALS3BP EED CBX5 SNRNP40 PPA2 ALDH9A1 ACOT9 MCFD2 CHTOP C1QBP RPL15 DAD1 NKAPD1 SCAF4 WBP11 MYBBP1A P4HB ATP5MK PRDX1 H4C1 ABCC1 HM13 ALDOA CNPY2 SDHA ERLIN1 THOC5 UFSP2 ADNP UQCRB RPL8 CIRBP TADA2B COPB1 DDX46 TUFM LGALS7 RBM39 SPRYD4 HADH PUF60 PMPCB ATP5F1B OSBPL11 PTBP1 UTP6 CAT PRP4K DDX54 DDX6 MYH9 EIF4A2 PKP1 NKAP DSG1 RTN3 CMAS SNRPA RNPS1 LMAN2 THOC2 SEC61B ADD1 POLR2A MTPAP ARPC2 ESYT1 PCYOX1 EIF6 FTSJ3 NUP160 RBM25 NUP205 CKAP4 MSN CCDC47 HSD17B10 SAFB SPTAN1 NSA2 BOP1 CORO1C GAPDH EPRS1 SREK1 POLR1A RPLP2 WDR18 STOML2 MSH2 DARS1 SLC2A1 NARS1 GTF3C4 RTCB NIFK PABPC4 TM9SF3 BRF2 DECR1 CPSF6 PYCR2 UHRF1 MSH6 MTHFD1L CD59 PREB WDR12 DARS2 ALYREF RRP9 PEBP1 SRSF7 PRDX2 PRPSAP2 CDC5L HNRNPA3 VPS26A MBNL1 STT3A LPCAT1 HMGB2 MESD TP53 SLC16A1 KPNA2 DHX16 NDUFB10 HNRNPF SLU7 RPS18 ANXA1 TAF2 ANP32E TMX4 MKI67 WDR36 RPL14 NUP107 IQGAP1 TIMM50 ERO1A TMX1 HNRNPH1 KPLCE AHCY KPNB1 EIF4A1 HADHA CD81 TARS1 NCLN PCCA SF3A3 SEC61G DNAJB11 CPD SLC38A2 UQCRC1 DDX18 RRBP1 GAR1 SUCLA2 ACTG1 HSPA4 PGRMC1 STT3B SMARCA5 EEF1G CHCHD3 MYL6 EEF1B2 RUVBL2 HSPA8 CD44 EEF1A2 PDHB PSMD2 PTCD3 DHCR7 WDR5 SF3B5 SRRM1 DNASE2B NOP56 SSR3

Column: supp_079195.122_Supplemental_Table_2.xlsx-circCAMSAP1-Gene_names
Caption: Supplemental Material
Genes (463): GDI2 CPNE3 NCAM1 LUC7L3 HNRNPF SRSF11 DLD U2SURP HSD17B10 RBM15 HSPA9 TUBB4B MYDGF GRSF1 ATP5MF RSL1D1 CCT4 HIGD1A RPS6 DCD PRDX2 MAP4K3 EBNA1BP2 TPM3 BCLAF1 GAPDH SRRT MACROH2A1 SPRR1B EEF1G CAPZA2 ELAVL1 PA2G4 RBX1 HNRNPR RBM22 SFPQ SLU7 TPI1 TCP1 RPL8 LUC7L2 EEF1D LMNA SMARCA5 HNRNPH2 ADH5 RBM25 CALML3 RBM10 SLC25A5 SCAF1 S100A9 SPTAN1 RPS3A RPL18A XRCC5 PC NKTR HNRNPA0 H1-5 SUB1 HNRNPAB THRAP3 DDOST CNP FLNA HNRNPD WDR3 HSD17B4 RPL3 CAT SRSF6 PPIG NNT SYNCRIP HNRNPA3 AP2A1 NFASC RBBP6 RPL6 PPP2R2A YWHAZ RAB32 SLC25A11 MARCKS SLTM RPL5 HNRNPM RPA1 S100A8 CASP14 CAMK2A FASN FABP5 HK1 FUBP3 DNAJC2 RAB7A RACK1 H1-0 RPS3 GDI1 IGF2BP1 PHB1 CPS1 DDX39A PDCD11 PDHB PGAM1 ALDH9A1 RAD23B SAP18 SRSF7 RNPS1 ALDH18A1 NDC1 PGK1 VTA1 HMGB2 DSG1 RSRC1 TOMM40 RBM39 JUP SCAMP1 TMT1A ARPC3 SFN CELF1 SRRM2 HNRNPL HSP90B1 P4HB RBM4 NOP2 PRPF19 TCOF1 HNRNPH1 SPCS1 NDUFS1 PRMT1 TOMM22 PIP UQCRC1 GPATCH1 ALYREF SFSWAP FUBP1 TTF1 TRA2B DHX9 CKB CAPZB DEK HNRNPC TBL3 DDB2 NOP58 CAP2 SF3B4 CSTB VDAC3 ARHGDIA RPLP2 ARL6IP4 TRIM28 SRPRB DNM3 PRDX4 RWDD1 SELENOI RAB2A ERLIN2 ZNF207 EFTUD2 CSDE1 AP2M1 TWF1 UTP15 EIF4H BCAP31 STX1B XRCC6 RPS11 TSN HSPA8 EEF2 GPATCH4 GSDMA PGM1 PSMG1 PFN1 TALDO1 APOOL LGALS7 TRAP1 SF3B2 RBM3 MSN GNAO1 ACTB BUB3 SERPINB12 HNRNPA2B1 SRRM1 DLG4 IDE GALNT7 STT3A H1-10 KRT6B ILF3 WDR36 SMARCAL1 DSP NONO PCCA CSTA ETFB HADHA RPS5 COPB1 HNRNPUL2 CFL1 RPL10 CORO1C EIF3G DYNLL1 CBX3 GPATCH8 SNAP91 FHL1 LMNB1 PAICS PRPF38A U2AF2 MDH2 ENO1 TPM1 SKP1 RTN3 SLC16A1 AHNAK AHCY HSPE1 ZNF326 CCDC91 DPYSL2 SLC25A13 DDX39B KNOP1 WDR5 SSB H1-1 DPYSL5 TAF15 SERBP1 GNL3 USP7 PAFAH1B1 BLMH HNRNPH3 BCAT2 UPF1 CCT7 LDHB MCCC1 TARDBP DAZAP1 COPZ1 EMG1 NAPA ATP5F1B PLP1 PDIA4 CAP1 SNRNP200 SRSF1 RPL7A EIF3I RPL7 RCC1 HSP90AB1 PTBP1 FGG SYN1 MCM2 SRSF5 ZMPSTE24 RPL12 CIRBP CLTC SF1 SLC12A5 VDAC1 H1-6 EPB41L2 CALB1 RPS8 EWSR1 RAB1A HSPA4 SEC13 CDSN PHB2 CAMK2B PRDX1 CHTOP GOLT1B H1-3 ADD1 PPP3R1 ERH RBM14 POLR2A FSCN1 HMGA1 SDHA PHF6 CCT2 FKBP4 UBA1 SF3B3 TUFM SLC25A22 SON NAT10 HNRNPUL1 TM9SF3 CAPZA1 CPSF3 EIF6 LDHA HNRNPK TXN NKAPD1 CHAF1B FAM120A PKM ADAR TOPORS LYAR NTM HNRNPDL RPN1 DDX41 PNISR VDAC2 PFKP H1-2 SLC1A5 SNCA PARP1 SLC2A3 RPN2 AIFM1 RRS1 PRPF40A LBR HBA1 ATP2B2 SNAP25 MBNL1 SPRR1A USP42 PKP1 PRP4K ATP6V1D TFRC DKC1 PTMA ATP1A1 RAB1B GANAB TUBB2A RAB10 HADHB NUCLEOLIN DDB1 WDR43 API5 YBX3 LUC7L SPCS2 YWHAQ NSF MRPS30 PABPN1 HNRNPU YBX1 RPL23A ACBD3 MATR3 APEX1 TKT CHORDC1 MLEC DDX21 PUF60 TIAL1 WDR75 CNBP EIF4A3 ATP6V1B2 ATP5F1C ALDH2 SERPINB4 DDX17 IMMT RPL29 KHSRP PDIA3 VPS26A YWHAE SRSF3 RALY HSPA5 ILF2 HSP90AA1 RPLP1 CALML5 RPS6KA2 RPSA ATP5MK MYH9 GGCT PRPF8 NCCRP1 NMT1 PABPC1 SERPINB3 CUL2 POLR2H SRSF2 LRPPRC TGM3 VAMP7 PCBP2 DSC1 CTTN FUS FAF2 HSPD1 RBM8A RPL4 ATP1A3 PRDX3 RP9 NPM1 ATP5F1A H1-4 ARPC1A TUBA4A TMEM165 ACTG1 ARG1 NACA RER1 DNM1 RAB14 ATP6V1C1 SV2A

Column: supp_079195.122_Supplemental_Table_1.xlsx-FactorySeq_circles_genes-Host_Ensembl_ID
Caption: Supplemental Material
Genes (743): HYCC2 KIAA1549L FMNL3 RPA1 RPSA PGAP1 PLEKHM3 PTP4A2 GON4L PARD3B VAPB YAF2 MYOF RBM33 ITPR1 SLC25A16 PTBP2 MID1 ANKRD12 APBB2 RAB3IP TTLL5 BMP6 AP4E1 CDK14 NUDC SEMA6C NBAS KRT7 DLG1 SUCLG2 ATXN7 PFKP PCMTD1 RAI14 SYF2 MIB1 ZKSCAN1 GATAD2A APLP2 ZNF521 TASOR2 MGAT4A PSEN1 ITPKC ATP6V1A GCLM MEMO1 CAP1 PDK1 PNN DOCK9 CENPI EIF4A1 NRIP1 LMBR1L ANP32E LMNA CREB3 PDCD11 PAK2 PRELID2 PTPN14 SNRK RPS6 ZC3H18 RCL1 C9 VPS36 DKC1 RNF13 ARIH1 GGA3 ASXL1 TENT2 NCOA4 PLRG1 VWF FAR1 DEK PDS5B NEK7 ORC4 AGAP3 DNAJA2 UBE2J2 CEP70 ZBTB44 UBQLN1 CCT2 NCOA2 ZNF680 DDX5 TPR CSGALNACT2 UBAP2 SPECC1 GPBP1L1 RTN4 AMD1 CLK1 NQO1 METTL8 METTL3 ASAP1 HIPK3 RBM5 C6orf136 USP14 SHOC2 ASH1L TACC1 GNB4 PPFIA1 KIF5B UBE2F VAMP3 RNF149 AFF4 CAMLG PHLDB2 WDR1 CCDC14 VPS35L SMARCA5 KANSL1 PSME3 MTHFD2L CHSY1 PRPSAP1 TEX2 ENC1 YEATS2 VPS13D SLX4IP CKAP2 PSD3 SMARCC2 CANX ANKRD36 TMEM67 IK FAM13B DENND3 ZNF738 MOV10L1 MRRF RELL1 UTP25 HPRT1 CALM1 ELF2 AKT2 FKBP8 FARP2 POMT1 UBE2R2 UBE3A CCT6A GBP2 MRPL22 RPS3 ATP11A COPA CLNS1A CHD2 TANC1 LTBP1 PTPRG CRKL GAPVD1 SLF2 SRPK2 ARHGAP29 HSPA8 ADGRA3 SENP6 COX5A GLRX2 KMT2E RPL18A CTSB MYO10 CREBBP EVI5 SNRNP70 KCTD7 RAPGEF5 HDLBP WSB1 CEP192 NPEPPS UQCRC2 GNL1 LZIC RAD18 HSPG2 RPN2 HNRNPM TMEM165 DCAF17 ATM ARF4 CDYL2 CRIM1 BTBD7 ZMYND11 ZNF608 RAB4A NCBP3 DDX55 CORO1C GABPB1 MAN2A1 HLA-C TMTC1 AXL RSF1 YTHDF2 NDUFB2 COG7 PEAK1 EFEMP1 SHPRH UNG SPC24 CRYBG3 DNAJB12 TSPAN14 PPP1CB HSPE1 ZFPM2 ATP5F1C UBA2 ABL2 IQGAP1 PILRB CAST TGFB1 FBXW7 NUP205 EZH2 KAT6B RTCB CAVIN1 FOXP1 HAGH PLK3 TCF12 RALBP1 CAPRIN1 NBPF14 ACTB CCNF BUD23 SNX25 ITSN1 RAB3GAP1 UBXN7 GLB1 NAXD TNIK TBCD LMAN1 MSN ABCC1 GTF2F2 FAM185A PTPRA TGM2 PSMD1 FGFR1 RPRD1A ZDHHC21 ATE1 ARFGAP3 TP53I3 CTCF ARPC1B ZNF486 DHDDS FGD4 MMRN1 LRPPRC TNFRSF21 PHAX MCTP1 FLNA ZFY HEATR5A ICE2 SCARF1 VRK1 ZMYM4 SNX5 SPTAN1 PIP5K1C PTPRK SMG1 RALGAPB ADARB1 GLI3 SNTB2 CAMSAP1 ACAP2 SMC3 S100A6 SCAP MAP2K4 HHIP FLNB TRIM37 CTSZ XRCC5 FN1 PLEKHM1 GRB10 GNAQ MAPKAP1 NIPSNAP2 MRPL2 CNN2 CCDC90B TXNRD1 AGO2 NDUFS1 OGA TNFRSF10B SLMAP RPS8 HTT XPO6 CLPX CSNK1G3 NFKB1 XRN2 TNPO1 RBM23 FSTL1 GNB1 TGIF2-RAB5IF LATS2 FCHSD2 RBM25 SHOC1 TOP6BL HOOK3 HABP4 CHD6 SNAPC1 KDM1A PMS1 ANKRD17 FAM120A SLTM RIN2 ZNF215 RNF216 ACTG1 BANP UTRN ZFAND6 TNFRSF11A SETD3 RARS1 ANKRD27 PTPRB CEBPZ GRHPR MORF4L1 NSD2 CFLAR ZNF609 MCU PHF21A ZNF124 EPHB4 ZBTB17 CCT3 CWF19L1 SEC14L1 PTK2 DOCK4 ZNF430 USP3 FOCAD HP1BP3 COL4A1 KRABD5 ZZEF1 PLOD2 FAM114A2 TET2 CCNY ZC3H12C YY1 CALM2 FARSA FBXL13 SIPA1L3 PECAM1 BUB1 BACH1 ARHGEF12 SSR4 C19orf47 SYMPK RHOBTB3 CDK17 LCOR M6PR PTPN12 GJA1 ALS2 STT3B USP4 DIPK2A ECPAS CNTROB MDM2 DDX3X ARHGAP12 FUT8 RFWD3 NOLC1 COL5A2 TNKS2 PALM2AKAP2 DNAJC3 TMED2 MTMR3 PAPSS2 DOCK1 ANKRD11 SERPINE1 ESYT2 EXOSC1 WDR41 STX12 BMPR2 BTBD10 SEC31A PRKCSH ZEB1 CNP CTNNA1 SMARCC1 TP53I11 SMURF2 ZNF66 FRMD4A RPS27A XPO1 MYO6 STIL LPIN1 CACUL1 VIM ANKRD36C GALK2 PAFAH1B2 TGFBR2 REV1 ATXN10 ABCC5 RFX3 ITGB1 PCMT1 DAP3 CAPN15 CDK13 N4BP2L2 UBA52 ARHGAP10 GOLPH3 TMEM135 SIPA1L1 TM9SF3 MED13L DDX21 NAP1L1 RPS6KA5 PRKDC PTTG1IP SRSF4 GBE1 GSTO1 LMBR1 EIF4A2 CEP112 CCNB1 THSD1 ANP32B DST UIMC1 E2F6 MGA SLC60A2 TVP23C-CDRT4 ATXN2 MAPK9 HMOX2 SEPTIN10 PDIA3 PSMA7 AFAP1 SDF4 VDAC2 EFEMP2 NDUFA10 SRCAP CALCRL FLI1 ACAT1 PHKB TPI1 ZNF236 ERC1 ZRANB1 UBE2D3 ARL8B MYH9 TNPO3 DIAPH2 MED12 HECW2 RANBP9 SAMD4A AHNAK MYH10 HGS SOS2 SANBR CHD1L PPP6R2 SPATS2 PTDSS1 VMP1 BDP1 ZNF544 UBE2G1 LDLRAD3 SH2B3 CCSER2 SPATS2L CCT5 UHRF2 RGS12 POLI WDR37 SH3RF1 HSP90B1 CD99L2 BMAL2 MAN2B1 TRA2B FBN1 RPS5 PLXNA2 GRN CDC42BPB CARD6 PIK3C3 TULP4 MARK4 TUT7 TUBGCP3 USP25 BAG6 ANKRD13C MAD1L1 RAB6A MYO9B MID2 PLPBP CDYL ZNF292 RPL6 AP1G1 RNF138 RAB3GAP2 TRPM7 MTCL1 PAPSS1 CCDC66 ARHGAP21 LTBP2 MARS1 PKN2 KANSL1L DYNC1H1 KIDINS220 RBM39 GLS SPTBN1 DERL1 NFATC3 RERE EXOC6B LRCH3 PRKD3 RHEB EIF2AK2 CTBP1 LNPK CEMIP2 KTN1 ARHGAP26 TMSB10 TRAPPC9 PDAP1 THBS1 PPIB FGD6 MLLT1 ADAM9 ILKAP FIP1L1 DENND1A DCTN2 ABCA6 FHL2 PICALM MORC3 PDE8A PALS2 SBNO1 TRIO FNDC3A BBS9 AP3S1 ASPH POLR2C WDR74 KLHL8 SUPT5H TMCC1 SH3BP5 NAA25 HUWE1 CCZ1B PDS5A INPP4B CDC50A MTDH CRNKL1 LARP1B OGDH GMIP TRAF3 GLCE CLEC16A CSPP1 HNRNPC ERBIN ZDHHC4 TMEM181 ANKRD1 RSRC1 SMC4 GDI2 BAZ1A ABCA5 ZNF362 FAM193A AASS SBDS NF2 TMEM87B HINFP DAGLB GANAB HIKESHI FANCL KMT2C RPL30 ASAP2 ARHGEF28 TTC7A PRR11 ZDBF2 MAN1A2 SHKBP1 ADAMTS6 RFC1 ABHD2 NAB1 RBM6 HERC2 DOCK6 TTC28 FNDC3B ANO2 ZNFX1 FCHO2 TMEM138 PDLIM5 FTO SLC25A26 DCUN1D4 POLD1 SLC30A6 FTL ARF3 CHD1 OSBPL2 YWHAE CBFB MTUS1 SAFB2 FEZ2 VPS8 URI1 NUP54 SCAF8 DYRK1A GCN1 PLEKHA5 MARK3 HDAC5 MBOAT2 H2AZ2 COL18A1 SLC30A9 AAGAB CTNNBIP1 MAST4 FKBP3 BABAM1 SDCCAG8 TIMMDC1 ATG3 MGAT5 TERF2 PCM1 DNAI4 NOX4 FBXO7 NCAPD2 MRPS35 FBXW4 CDV3 RASA1

Column: supp_079195.122_Supplemental_Table_1.xlsx-FactorySeq_circles_genes-Gene_name
Caption: Supplemental Material
Genes (744): WDR1 CAPRIN1 MTCL1 NSD2 CDYL2 TGFBR2 HLA-C DNAI4 LTBP2 ARF3 TP53I11 DCAF17 KIDINS220 SPTAN1 PSMD1 COL4A1 ANP32B ZMYM4 HIPK3 HDAC5 LPIN1 NDUFA10 CLK1 PLEKHM3 ANP32E ASAP2 AFF4 HPRT1 ZC3H18 VAPB APLP2 MED12 FANCL CHD1 UBE2G1 MGAT4A PRKCSH CNN2 FN1 UBAP2 NAP1L1 RBM6 POLD1 USP25 CNTROB DHDDS PLOD2 HYCC2 ZNF292 LZIC TENT2 USP14 HSPA8 NQO1 C6orf136 MYOF MORC3 ELF2 KTN1 FAM185A RPL18A MAST4 FBXW7 RPS3 CTNNBIP1 NBAS NIPSNAP2 FCHO2 TGM2 PDAP1 HAGH THBS1 CHD2 ARHGEF28 YWHAE DAP3 PIP5K1C FARSA CAPN15 PCMTD1 MTMR3 ARHGAP12 SMARCC2 PRRC2B TMED2 USP4 TUT7 PTPRA RIN2 HMOX2 BAZ1A SEC14L1 ABHD2 UBE2R2 RPA1 MSANTD3-TMEFF1 RBM33 ARFGAP3 GMIP ARL8B RPL6 PILRB CCT6A LMNA ARHGEF12 AGAP3 TGIF2-RAB5IF PRKDC SPTBN1 RAD18 FAM120A ACTG1 FKBP3 FAM13B CCDC90B CRNKL1 MID1 RANBP9 TXNRD1 CHD6 SMURF2 SETD3 BUD23 CDK14 ZNF680 MGA MCU SBDS ZNF608 PDK1 SSR4 C9 SNX5 PAPSS1 PAK2 RFC1 PDCD11 DENND3 KMT2E CEP70 ECPAS SHOC1 TRIM37 TANC1 SMG1 SEMA6C SRCAP MAPK9 ZNF521 AP4E1 CKAP2 MYO9B EIF4A1 NDUFS1 PDS5B BTBD10 ZBTB44 PHLDB2 FRMD4A VIM AP1G1 VRK1 PALM2AKAP2 CSPP1 DYRK1A PPFIA1 TRAF3 TMEM181 EXOSC1 FGD6 BBS9 TSPAN14 N4BP2L2 ATXN10 ARHGAP26 ZNF486 TMEM67 UBQLN1 MTDH SLC30A6 DDX21 POLR2C PPP6R2 PTPRB EFEMP2 CWF19L1 GCLM VPS35L SLX4IP VMP1 ABCC1 HGS GALK2 MRRF GAPVD1 NCBP3 PLEKHM1 STT3B CHSY1 CCNY DAGLB ARF4 NUDC RPSA CEMIP2 ALS2 PIK3C3 CTSB CDC50A NCOA4 CDK17 ANKRD11 ARHGAP10 HECW2 FARP2 CNP RSF1 NOX4 ANKRD12 HEATR5A ACTB ARHGAP21 ANKRD17 SYMPK BAG6 BANP TTC7A SPATS2L SLF2 FCHSD2 DIAPH2 MLLT1 TNFRSF10B TRAPPC9 CCT5 IK TNPO3 KMT2C DDX55 TNFRSF21 PHKB ZRANB1 CCDC66 UTP25 LNPK DKC1 RCL1 TNKS2 RSRC1 CDYL ZC3H12C CSGALNACT2 FAM193A TUBGCP3 SLC60A2 MID2 BMP6 FOXP1 ABCA5 ATP5F1C FAM114A2 PPP1CB PKN2 CORO1C POMT1 FLNA TNFRSF11A TNIK PAPSS2 THSD1 DOCK1 MOV10L1 RPS5 FBXL13 SLC30A9 NUP205 PSMA7 CDK13 GNB1 RHOBTB3 HSP90B1 FLI1 RHEB HUWE1 HIKESHI RPS6KA5 FBN1 GRN NFATC3 TMEM138 ZNF430 LDLRAD3 ITPR1 PICALM SPECC1 ITSN1 FBXO7 PECAM1 FOCAD METTL3 CSNK1G3 PTPN14 NEK7 GOLPH3 CTBP1 TERF2 DDX5 REV1 XRCC5 PCM1 BTBD7 CEP112 RBM39 TP53I3 NOLC1 RPN2 IQGAP1 ORC4 TMEM135 H2AZ2 GSTO1 SCAP RPS8 SUPT5H PSEN1 COX5A WSB1 RPSA2 ZMYND11 SPC24 EVI5 GJA1 CALM2 UBA52 MEMO1 PLXNA2 TTC28 CLEC16A LCOR SNTB2 PLRG1 FKBP8 UQCRC2 FUT8 AMD1 PHF21A RASA1 PTPRK TVP23C-CDRT4 ACAP2 GRHPR UBE2J2 ENC1 ANKRD13C GBP2 PPIB CACUL1 OGDH EIF4A2 SRPK2 HTT BACH1 PDE8A MYO6 DLG1 ANKRD1 TMCC1 GNL1 RAB3GAP2 RBM23 CALCRL TPR RERE XPO1 ADGRA3 UHRF2 CBFB RAB4A MAN1A2 DOCK9 FEZ2 ZFPM2 ADARB1 BMPR2 TMEM87B CAMSAP1 NCOA2 ARPC1B CEBPZ CARD6 WDR37 STIL PTPN12 KAT6B CHD1L DOCK6 SMARCC1 CREBBP AASS UNG RNF149 TMSB10 GATAD2A SCAF8 NF2 MORF4L1 ATP11A CRIM1 NAA25 COPA DERL1 FHL2 EZH2 SLC25A26 CCT3 FGD4 FTO ADAMTS6 OSBPL2 ZNF215 SMC4 MRPL22 UBXN7 GON4L GLRX2 SIPA1L1 APBB2 TNPO1 HSPG2 SCARF1 AP3S1 WDR41 SEPTIN10 UBE2F SDCCAG8 ERBIN ASPH CDC42BPB HINFP TIMMDC1 WDR74 LRCH3 MAN2B1 TM9SF3 VPS13D ASAP1 MYO10 DEK TET2 TMTC1 GPR75-ASB3 RFWD3 ANKRD27 ZDBF2 PAFAH1B2 NFKB1 NPEPPS ITPKC ZEB1 VAMP3 FLNB INPP4B CDV3 BABAM1 SH3BP5 S100A6 ZNF609 CALM1 CCNF NAB1 XPO6 CAVIN1 PRR11 SDF4 TOP6BL HHIP TEX2 ASH1L ABL2 SBNO1 ZFAND6 GCN1 DYNC1H1 SRSF4 SLTM YY1 CCSER2 PDS5A BDP1 MRPL2 ESYT2 FAR1 ZNF362 RNF138 RTCB UIMC1 EXOC6B GGA3 VWF TRA2B MDM2 SLC25A16 SHKBP1 TBCD RNF216 ATP6V1A COL18A1 GNB4 DIPK2A GRB10 MTUS1 USP3 OGA EFEMP1 SENP6 FIP1L1 ZZEF1 NAXD VPS8 PTBP2 SHOC2 RPS27A ATE1 ZNF124 NCAPD2 MARK4 RBM25 TTLL5 ACAT1 HSPE1 SLMAP AKT2 ZNF66 KRT7 TMEM165 GLS ICE2 GLB1 KANSL1 TGFB1 LTBP1 YTHDF2 DNAJC3 FMNL3 MAD1L1 HP1BP3 RELL1 PMS1 PRKD3 FBXW4 ZDHHC21 DDX3X SERPINE1 RFX3 GANAB ANKRD36 UTRN MYH9 ERC1 SNRK DST SIPA1L3 KLHL8 GPBP1L1 CREB3 GABPB1 ZNFX1 TRPM7 KDM1A ADAM9 GLCE CCNB1 ILKAP KRABD5 SHPRH DCUN1D4 TACC1 ANKRD36C SMARCA5 MARK3 NDUFB2 LRPPRC CEP192 CCDC14 ZKSCAN1 MED13L HERC2 ASXL1 PEAK1 LMBR1L AXL AHNAK RBM5 SMC3 CRYBG3 RAI14 LARP1B CCZ1B HNRNPC KIAA1549L COL5A2 UBE2D3 FGFR1 XRN2 M6PR SYF2 HOOK3 TRIO PDLIM5 SNAPC1 BUB1 PGAP1 PCMT1 SH3RF1 MIB1 DENND1A GNAQ RALBP1 PHAX PRPSAP1 SH2B3 EPHB4 RAB3GAP1 SAFB2 C19orf47 RGS12 POLI E2F6 CCT2 SAMD4A UBE3A AGO2 GTF2F2 ATG3 RNF13 PTDSS1 TCF12 CAMLG ATXN7 ARIH1 MSN CTCF LATS2 DNAJA2 ZBTB17 LMBR1 KIF5B PTTG1IP PLEKHA5 RAB3IP VPS36 MTHFD2L ZDHHC4 PFKP PARD3B RTN4 LMAN1 YAF2 CAST HNRNPM CANX SNRNP70 PTP4A2 DNAJB12 COG7 FNDC3A EIF2AK2 FNDC3B ZNF738 HDLBP NUP54 CD99L2 MMRN1 CFLAR PNN RALGAPB METTL8 PTK2 STX12 CAP1 ABCC5 PDIA3 MGAT5 TULP4 ITGB1 KCTD7 CLNS1A UBA2 CTSZ FTL NRIP1 SPATS2 CLPX PLPBP MYH10 RAPGEF5 TASOR2 URI1 GBE1 CENPI PSME3 SEC31A RPRD1A HABP4 SANBR ATM AAGAB MBOAT2 SNX25 PSD3 DCTN2 ATXN2 ARHGAP29 YEATS2 RPL30 FSTL1 CTNNA1 MAP2K4 AFAP1 GDI2 MRPS35 RAB6A ZNF236 ZFY CRKL RARS1 MAPKAP1 DOCK4 ANO2 ABCA6 BMAL2 MCTP1 PTPRG PLK3 GLI3 SOS2 KANSL1L TPI1 PRELID2 ZNF544 VDAC2 SUCLG2 MAN2A1 RPS6

Column: supp_079195.122_Supplemental_Table_1.xlsx-ADAR-KD-Gene_name
Caption: Supplemental Material
Genes (1226): NGEF MAEA TRAPPC10 RNF13 FNDC3B USP14 AGTPBP1 RMDN3 ZNF398 PLEKHM3 SHOC2 DNAJB6 BBS9 HP1BP3 POFUT3 SLC38A9 GGNBP2 RPA1 CAMLG PPP4R3A RBM41 BMP6 ASAP1 SLC25A16 SPPL3 DCUN1D4 UBE3A ADGRA3 PSME3 ZFX ATE1 CUX1 PTGR1 EIF4G1 RAPGEF1 RAI14 TDRD3 BACH1 UGGT2 POLH HPS4 STRADA NHSL1 SDF4 FCHSD2 ACSF3 USP48 RALBP1 RPS13 TACC1 ZZEF1 SOS2 FGFR1 FBXO7 SLC6A6 RILPL1 CHD6 GATAD2A CHRNA10 VAMP3 RIMS1 SEPTIN9 ZBTB44 SCARF1 PSEN1 PDE4B BIRC6 PTK2 GSK3B IPO11 PAGR1 PAIP2 SLC38A6 CCDC9 AP3S2 SLC43A1 PSD3 ARHGEF12 RAB11FIP5 NPIPA8 SNUPN N4BP1 PTPRK CHAF1B AARS1 MDM2 BMPR2 ANKRD13C PSME4 LEPROTL1 RELB DENND5A CLASP1 GNB4 PRKCA SPIB ANKAR VAPB VPS16 ZFPM2 PHC3 ERBIN CAVIN2 SLTM MVP PARP12 AMBRA1 ZKSCAN1 KIF2A CDK17 TRNT1 SHQ1 LRP6 CTNNA1 CCDC90B ATP6V1A NBAS APP VRK2 FTO SYNCRIP ZBTB40 SPECC1 ASB3 THADA G3BP1 CD2AP BBX XRN1 ARPC5 IRAK2 ELK4 LCLAT1 CUL3 PUM2 GPR75-ASB3 CDC42 PPHLN1 GNB1 TRIP12 BFAR MIMS1 EFR3A SCLT1 TMEM87A RSF1 MLLT1 TRIR TRAF3 CRPPA TMEM165 DNM1L MYO5A FAF1 KANSL1 POMT1 MAPK1 MAPKAP1 PDF RC3H1 STAU2 KMT2E C6orf136 ANO2 OPTN CDK13 COL5A1 SYNE1 CCN2 MIER2 LCORL ZNF638 RNF125 PITPNB BUD23 CALD1 ITSN1 MBD3 ZC3H12C KLC2 RNF19A MSRB3 FCHO2 HSP90AB1 PLEKHM1 HELZ UBE2G1 PREX2 EZH2 TTC3 KDELR2 AFF4 FMNL2 ERCC1 CLIC4 YPEL2 MAN1A2 GAPVD1 PPP1R13B EPSTI1 COLQ TEX2 CEP350 RALGDS STAG1 MYRFL AFAP1 KDM4B UBE3C RASA2 MORC3 PDE4D ATXN10 TMEM128 CNOT6L RNF111 CNST UPF2 HAGH CCL2 CSF2RB ANKRD12 ZC3H7B ATP6V1H ZNF532 UXS1 FOSL1 CDK8 DENND1B CEP70 TPI1 PIP5K1C SMC4 RPL37A TMED2 RNF213 RPL13 PRRC2B FBXL7 CCDC47 TPM4 PDE7B RAB3IP TUBGCP5 EXOC1 PLOD2 GOSR1 DNAI4 B4GALT6 AHCTF1 STK40 SUCO SOBP EVC2 USPL1 RDX TMEM39B EIF3D RANBP2 GEMIN7 MTCL1 CACNA2D1 ALS2 C1QTNF9 ZDBF2 TMEM181 SRBD1 VPS8 SLC38A1 TASOR SLC12A4 CCZ1B SCYL2 VPS4A PMS1 SP100 DENND3 SSH2 NCOR1 VMP1 METTL3 PIK3R1 TALDO1 SELENOI COL13A1 CALM2 PCMTD1 ASAP2 RIPK1 RBM33 SPTBN5 ZC3HAV1 ZBTB46 GLYR1 ADAMTS6 EPB41 HHIP AMOTL1 CDYL ARHGAP10 PSMD1 HERC5 SERPINE1 SMC3 UBE2D2 PTPN9 CCDC91 COG8 UQCR11 ARPIN-AP3S2 ADAM9 PDCD11 MFN2 CEACAM16 AASS ESYT2 DLG1 CDC73 ZNF124 SNX13 TNPO1 IBTK ILF2 PRKD3 PFKL SETD3 PPP1R12B TGIF2 HMGA1 ARL6IP1 NMRAL1 SNAP23 STPG4 ANO10 PEAK1 VIM DHX33 ZSWIM6 MMP1 MOV10L1 PTTG1IP RNF19B TJP1 REPS1 PHACTR4 HUWE1 MTRF1 MRRF SCNM1 WSCD1 HSP90B1 NSD1 RBM34 ETFA LIFR RAD18 ASXL1 TTI2 WASHC4 DDX6 CDC42BPB LDLRAD3 CDK14 CRKL CCZ1 LRPAP1 TBC1D22A BIRC2 ZC3H14 CCDC126 ANKRD11 EIF2S2 MYOF PRRG1 RPRD1A HSPA9 THSD4 PDCD2L TMTC2 GTF2F2 FNTA KATNAL1 RPS25 WDR20 FBN2 KPNA5 PES1 UBE2K CCNI CARD6 ACTG1 PCCA SMAD2 SND1 MYO9B TIA1 DNAJC3 PTPRM EXOSC1 PHKB TMCC1 NUCB1 ELAVL1 MARK4 MFSD8 POLR2A PTP4A2 CSPP1 PDGFRA CDKL3 PNPT1 ST3GAL6 DPF3 RPRD1B GSE1 CCDC66 NIPBL DLG5 MSH3 DCTN6 XPO6 SLC4A7 ATP5F1C KLHDC4 SAFB2 NDUFS1 SERPINE2 TMBIM1 NEK7 ECPAS SNX14 TNPO2 PPP2R3B ANKLE1 TNIK IQGAP1 NFAT5 PPP1R37 PARP4 LRCH3 ASH1L VWF BARD1 PPFIA1 PNN YWHAE UIMC1 WDR1 HECW2 HYCC1 PPP2CA PGAP1 LCAT PHKG2 TMED6 ZFYVE26 SLC12A8 CEP85 SNORC GPI UBAP2L NEK9 NUP205 SUMF1 ARHGEF28 SLF1 SPARC PLCXD2 UBE2V1 MTDH MARK3 MYO10 EVI5 HAT1 ITFG2 INO80 SLC30A7 PRMT3 GPBP1L1 TBCEL TRIO KLHDC10 FKBP3 ARF3 ZMYND8 GLIS2 XPNPEP3 NOLC1 POLD1 LARP4 CFLAR ABCC1 SLC30A5 KHDRBS1 TRIM21 CSNK1G3 ELF2 XPO1 NETO2 DENND1A RPS5 KCTD7 CHD1L MROH1 CNOT2 COL4A2 KIF2C KDM4C RASAL2 CHFR CCT2 USP25 MAP2K1 MAD1L1 ZNF512 WDR43 CMTM7 NMNAT1 IGF1R ATXN7 PTPN14 TCEA1 VPS35 RAD23B ZCCHC17 UCK2 GIGYF2 PTPRG FGGY AATF KIF20B ARHGAP17 DYRK1A GON4L RRP1B HOMER1 SNX5 DYM CCSER2 PRIMPOL ODR4 BCKDHA ADPGK S100A6 PUM1 TPM3 C1QBP SEPTIN10 SKA3 NFATC3 PPP6R3 TMEM135 HERC6 HPS5 SUCLG2 NPEPPS TUT7 MTHFD2L LNPK PARP9 IFI6 SLC9D1 YTHDF2 FLNB FOCAD HMBOX1 ARL8B CLIP4 RBM6 TSPAN7 RIMKLB VASP IARS1 NDUFV2 LYPLAL1 WDR7 GPR75 DAGLB DENND5B PRKCE MGLL LRBA CDC34 FGD4 ANP32B KDM8 SLC38A7 ZSWIM4 NUP54 PRSS53 SGMS1 RHOBTB3 SLC20A2 OSBPL10 CCNB1 NRIP1 ZFY FIP1L1 BAZ2B RACK1 ATL3 DEK UBP1 EIF2AK2 LMNA RAPGEF6 SRCAP TASOR2 TMEM245 ITCH PFDN2 RASGRF2 SKIC3 CLIP1 VPS13C ZNF215 NAV3 RASA3 YAF2 THBS3 SRSF4 ELMOD3 ABR DCBLD2 CAPZA1 FANCL DDX21 FARP2 RICTOR FAM135A LZIC SLF2 UBR1 ARPC1B EPHB4 CLNS1A TBCK MYO1E TMEM138 SIRT1 ACTR1A ACVR2A SFXN5 MX1 HIF1A GMIP CCR6 CRAMP1 MEMO1 LPGAT1 ZMYND11 LARP4B ADARB1 PLEKHM2 RYK STK3 SNTB2 SENP6 CANX TMEM91 DYNC1H1 DNMBP GMPS BAZ1B ASH2L SEL1L3 SLC35D2 IPO7 RBX1 C2orf42 LTV1 LTBP2 RUFY1 FBXW7 HIPK3 CTBP1 TERF2 GALK2 COL4A1 EFEMP1 RHEB PLPP4 MID2 PEDS1 TNFRSF21 CAST KRABD5 PLPP3 HSPA8 DOCK1 ZCCHC2 ZMPSTE24 PSMC3 HDGF ESCO1 AMFR TTL AXL PITRM1 CDR2 FUT8 CHMP5 ARHGAP29 CHD7 RNF217 RABGEF1 ZDHHC21 PTMS UBQLN1 ZBTB35 RPL14 UBE3D EPHB2 EPS15 RAB7A DUS2 NFIB LTBP1 PFKP PLA2G4C FOXK2 LONP2 NEK4 SAMD4A ABL2 QKI TAF6L MIB1 RBM23 SHKBP1 RLF SHANK3 SLFN11 PTPRA NCOR2 RALY EEF2K ASPH NEMF CNTROB MIER1 OSBPL8 ATF7IP MRPS35 UCHL3 CAMSAP1 TRPM7 PTPN12 ERCC6 LMO7 OVOL2 CEP89 SMURF2 ANKRD1 TNPO3 PPA2 FAR2 SLC7A2 BANP RABGGTA SLC35F2 PLPBP EML1 USP3 TNFRSF10B DUSP16 ZNF292 CFAP54 SASH1 LARP1B EZH1 NOX4 PDE8A DRC8 MIA2 UQCRC2 SCMH1 RERE TSN DDX60L PEDS1-UBE2V1 KPNB1 SDHAF2 GNAQ RTN4 FARSA BACE2 SNX6 UGP2 CLTC MSANTD3 PPP1R12C FAM13B DOCK6 PIK3C3 RAB18 LRRC70 PAPPA2 PHF12 PI4KB RHBDD1 CEP192 NUDC SDCCAG8 UBXN7 BAZ2A MBNL1 BTBD10 EMC2 RAB2A ZNF432 TIE1 GNS FNDC3A USP33 MED24 FNIP1 TANC1 DNAJC18 MED13L ARHGAP5 DHX34 RSRC1 BRWD1 TBC1D1 TGIF2-RAB5IF SPATS2L GLIS3 TARS1 N4BP2L1 SANBR PTX3 RNF10 PRKAR1B RNF138 SENP2 GNPNAT1 RAPGEF5 ENC1 PICALM ARFGEF1 ARID4B ZNF609 VPS50 SEC22A SETD2 RNF170 DISC1 CORO1C ADAMTS18 ANXA2 PPP6R2 GTPBP10 BCAR3 GGCT PGS1 TMEM131 SNAPC1 TAF2 CASP7 TTC7B NEK6 RBM5 TRIM33 ZNF608 PDIA5 CCDC50 HERC4 SNRK CHD2 RALA FRMD4A ATXN2 GBGT1 SAXO4 SCN8A PLXNA2 SEMA4B GCLM AFDN CRBN UHRF2 IGF2BP3 WDFY1 ZMYM4 ZNF841 SAE1 GRB10 EXOC6B RAB21 ORC5 DPYSL2 ANKRD36 PIK3C2A PARP14 ILKAP GPN1 DNTTIP2 RREB1 CNTLN TEP1 TGFBR2 P4HB ACAP2 CXCL8 FKBP8 BMAL2 TADA1 STAM2 SCAF8 ACTB UBE2Q2 AKT3 SLC3A2 RAB11FIP3 ZNF605 TSNAX TLK1 PSMA7 RANBP17 IFNGR2 GOLGA3 UBA1 SMARCA4 TOP1 GOLM1 RBM26 DCTN5 NFATC1 ERC1 SMG1 PDLIM5 DNM2 HCLS1 EPHA2 FKBP11 DYNC1LI1 PDS5A DCP2 SLC8A1 MDN1 SLC25A13 CALM1 DENND4C GDI2 TUT4 TMSB10 RPAP2 AGAP3 GLS TTC28 DHX35 RUSC2 VPS36 STK38 VPS35L ZFC3H1 NPIPA7 NLGN4Y HNRNPC N4BP2L2 HNRNPM PHF21A ATG7 PCNX1 ECE1 ATF4 DOCK4 PTGES3 SLC7A6 CPPED1 SKP1 GCN1 DOT1L AMD1 POLR3C CIRBP STAT2 FAM114A2 RPS27A CRIM1 TXNRD1 PPP4R1 LRRFIP2 PANK3 AXIN1 SLC25A3 TMEM41B NANS TRIOBP ARL13B YEATS2 LAMB1 RARS1 COL18A1 SEC11A KLHL8 ZNFX1 BRAF HTT NSD2 ZNF81 METTL8 PITPNA ERCC6L2 BNC2 AURKA NAB1 KDM1A RAB5IF ZNF267 HDAC9 SIPA1L1 GGA3 EPB41L2 TP53BP2 HIBADH RSU1 ASCC3 MTHFD1L NDUFB11 EHD2 STT3B PARD3B PHLDB2 GPBP1 SPATA13 TIAM2 CLDN12 LMBR1 HBS1L KIAA1549L PGBD3 VKORC1 MYH9 PRELID2 METTL6 ORC4 GNAS SMO WDR74 FN1 ATF6 ADAM17 CDYL2 SPICE1 OGA TIMMDC1 XRN2 RGS3 MNAT1 ANKIB1 EDC3 SLC9A1 ZEB1 RBMS3 THSD1 LATS2 EIF3H ZNF148 EHMT1 MRTFA DIS3L2 EIF3I HDGFL3 KANSL1L NOP14 ZC3HC1 EEF1AKMT1 GIPC1 PRRC2C NOL12 NRG1 HERC1 MAP2K4 KTN1 MATR3 USP6NL DEMA1 NQO1 SLC37A3 MGAT5 CREBBP CACTIN MKLN1 UBE2W TYW1B KXD1 SPOCK1 ARPC1A HSPG2 FOXJ3 FBN1 LSM14A EIF4G3 RPS15A OLA1 NPM1 ZRANB1 IL1A BABAM1 PRKDC PALM2AKAP2 SLC45A4 PAFAH1B2 DNASE1 DNA2 MIPOL1 NEDD4 FBXW11 CEP57 MCTP1 C3orf62 THBS1 MED13 RSL1D1 ARHGAP12 TAGLN2 SMARCA5 AEBP2 RAB6A AAGAB RBM39 PRPSAP1 FAM120B DPY19L1 RFC1 ARIH1 MITD1 KRT7 GARRE1 SH2B3 UNC13B GABPB1 RIGI DIPK2A TP53I11 MSANTD3-TMEFF1 STX6 FBXW4 LAMA4 ITPRID2 MAN2A1 TANK IGF2BP2 PHIP COLGALT1 NLK PLSCR1 BST2 APBB2 SCAF11 VAPA GRHPR CD99 ZCCHC7 MTCL2 GTF3C5 CHD9 FAM120A SPIRE1 CWC27 AKAP12 ATP6V0A1 UBXN2A SNX25 RELL1 TIPE2 VEGFC CHSY1 HOOK3 DHDDS TBCD ABHD2 MGA BRPF3 MINDY3 PAPSS1 SPG21 GAK GFPT1 RABEP1 PAK2 DGKE CAPRIN1 STARD3NL FLI1 SEC31A EIF3E FOXP1 GLCE UBAP2 UTRN TMTC3 HERC2 KIF5B ZFAND6 CHD1 CLEC16A PPFIBP1 NFKB1 LMBR1L PKN1 ARHGAP26 ARHGAP24 BAG1 FBXL5 SPATS2 NOL10 DPY30 PHACTR2 KMT2C PPP3CC RPRD2 NUP98 UBA2 FRYL WWC3 BTAF1 USP4 CNOT1 MAP3K5 CEP43 TMEFF1 UBR5 FAM193B
